Paper: PMC10709090
Source: Rummagene, which extracts columns of genes from supplementary tables. Genes are given as human symbols even where the study used another organism, and not in the table's order.

Column: mmc3.docx-0-Antibodies
Genes (9): IL4, CD86, CD68, PTPRC, CD4, KLRC1, CD163, CD8A, SIGLEC1

Column: mmc2.docx-0-Antibodies
Genes (5): KRT19, PECAM1, HOXA11, HAND2, FOXO1
